Paper: PMC8711565
Gene lists read by software from the paper's tables and supplementary files (Rummagene). Names were converted to human gene symbols, whatever the organism studied; row order is not kept.

Column: NIHMS1756259-supplement-5.xlsx-Binder_details-Supplementary_Table_S4_A_summary_of_transcription_factors_with_proximal_binding_to_cis-regulatory_sequences_of_Klf5
Caption: identified a number of transcription regulators with enriched occupancy proximal to Klf5 (Figure 4A; **Table S4**)
Genes (97): AFF4 ARID3A ASH2L ATRX BRD4 CAPG CBX2 CDK7 CDK8 CDX2 CTCF DPPA2 DPY30 E2F1 ELL2 ELL3 EP300 EP400 EPOP ESRRB EZH2 FGFR1 GABPA GATA4 H2AZ1 HCFC1 HDAC1 HDAC2 HEY1 JARID2 KANSL3 KAT8 KDM1A KDM2A KDM2B KDM4B KDM4C KDM5B KDM5C KLF4 KLF5 KMT2B MAX MBD3 MCRS1 MED1 MED12 MEN1 MSL1 MYCN NANOG NCAPD3 NELFA NFYA NFYB NFYC NIPBL NR4A1 NRF1 OTX2 PHC1 PKNOX1 POU5F1 RAD23B RARA RBBP5 RNF2 RUNX1 RXRA RYBP SIN3A SIRT6 SMAD3 SMC1A SOX2 SP1 SPI1 STAG1 STAG2 SUPT5H SUZ12 TAF1 TAF3 TBP TBX3 TBXT TCF12 TET1 TGIF1 TGIF2 TOP2A TRIM28 UTF1 YY1 ZFP57 ZIC2 ZNF384
